Source: Rummagene, which extracts columns of genes from supplementary tables. Genes are given as human symbols even where the study used another organism, and not in the table's order.

Genes (13): ACOX1, CYP1A1, CYP1A2, CYP1B1, ESR1, GPAM, JUN, NR0B2, PCK1, PDK4, PPARA, SP1, STAT3
Column: can-24-4707_table_s1_suppst1.xls-WP_ESTROGEN_RECEPTOR_PATHWAY-WP_ESTROGEN_RECEPTOR_PATHWAY

Genes (84): ABL2, ADAMTS1, ADH1B, ANXA1, APOE, ARC, BDKRB1, C3, CCDC80, CCL2, CCN5, CEBPB, CEBPD, CFD, CILP, CLU, CPE, CXCL1, CXCL12, CXCL14, CXCL2, CXCL8, DPT, DUSP1, EFEMP1, EMP1, FBLN1, FBLN2, FBLN5, FBN1, FGF7, FOSB, FSTL1, GFPT2, GPRC5A, GPX3, GSN, HAS1, HAS2, IGF1, IGFBP6, IL6, ITM2A, JUND, KDM6B, KLF4, LMNA, MCL1, MEDAG, MFAP5, MGST1, MT1A, MT1E, MT1X, MT2A, MYC, NAMPT, NFKBIA, NNMT, NR4A1, NR4A3, OGN, PI16, PIM1, PLA2G2A, PLAC9, PNRC1, PTGDS, PTX3, RASD1, RGCC, S100A10, S100A4, SGK1, SOCS3, SOD2, SRPX, THBS1, TNFAIP6, TNXB, TPPP3, UAP1, UGDH, ZFP36
Column: can-24-4707_table_s1_suppst1.xls-Elyada_iCAF-Gene_symbol

Genes (16): ACTA2, BGN, CALD1, COL10A1, CST1, CTHRC1, GRP, HOPX, IGFBP7, INHBA, MMP11, MYL9, POSTN, TAGLN, TPM1, TPM2
Column: can-24-4707_table_s1_suppst1.xls-Elyada_myCAF-Gene_symbol

Genes (93): ACKR3, ADAMTS1, ADAMTS5, ANTXR1, ARHGAP20, ASPN, AXL, BASP1, CD248, CD302, CD34, CELF2, CLEC3B, COL14A1, COL4A1, COL8A1, DACT1, DDR2, DLC1, DPEP1, EBF1, EBF2, ECM2, EFEMP1, EFHD1, EMILIN2, EPB41L2, FBLN5, FBN1, FEZ1, FGFR1, FHL1, FN1, FSTL1, FYN, FZD4, GALNT16, GAS7, GFPT2, GPC3, GPC6, GSTM1, HTRA3, ISLR, ITIH5, LAMA2, LAMA4, LIMS2, LMO2, LPAR1, LRRC17, LRRN4CL, LSP1, MAF, MEDAG, MFAP5, MUSTN1, NAV1, NFIX, NID1, NOVA1, NOX4, OGN, PCDH19, PCOLCE2, PCSK5, PEAK1, PI16, PID1, PMP22, POSTN, SASH1, SBSN, SCARA5, SCN7A, SDC2, SNX18, SOCS3, SULF1, SVEP1, TEK, TGFBR3, THBD, TIMP3, TNS1, TNXB, TPPP3, TSHZ2, VIT, ZBTB20, ZEB1, ZEB2, ZFHX4
Column: can-24-4707_table_s1_suppst1.xls-iCAF1-ABCA1

Genes (118): ASGR1, ASGR2, ATRN, BCAN, BSG, CD207, CD209, CD22, CD248, CD302, CD33, CD69, CD72, CD93, CHI3L1, CHI3L2, CLC, CLEC10A, CLEC11A, CLEC12A, CLEC12B, CLEC14A, CLEC16A, CLEC17A, CLEC18A, CLEC19A, CLEC1A, CLEC1B, CLEC2A, CLEC2B, CLEC2D, CLEC2L, CLEC3B, CLEC4A, CLEC4C, CLEC4D, CLEC4E, CLEC4F, CLEC4G, CLEC4M, CLEC5A, CLEC6A, CLEC7A, CLEC9A, CLECL1, COLEC10, COLEC11, COLEC12, DGCR2, FCER2, FCN1, FCN2, FCN3, FREM1, HMMR, ITLN1, KLRB1, KLRC1, KLRC2, KLRC3, KLRC4, KLRD1, KLRF1, KLRG1, KLRG2, KLRK1, LAYN, LGALS1, LGALS12, LGALS13, LGALS14, LGALS2, LGALS3, LGALS4, LGALS7, LGALS8, LGALS9, LGALS9C, LY75, MAG, MBL2, MRC1, MRC2, NCAM1, NCAN, OLR1, PECAM1, PILRA, PILRB, PLA2R1, REG1A, REG1B, REG3A, REG3G, REG4, SELE, SELL, SELP, SFTPA1, SFTPA2, SFTPB, SFTPC, SFTPD, SIGLEC1, SIGLEC10, SIGLEC11, SIGLEC12, SIGLEC14, SIGLEC15, SIGLEC16, SIGLEC5, SIGLEC6, SIGLEC7, SIGLEC8, SIGLEC9, SIGLECL1, THBD, VCAN
Column: can-24-4707_table_s1_suppst1.xls-C-TYPE_LECTINS-ACAN

Genes (23): AREG, CST6, CTSV, DHRS9, FGFBP1, GPR87, KRT15, KRT17, KRT6A, KRT6C, KRT7, LEMD1, LY6D, S100A2, SACK1A, SCEL, SERPINB3, SERPINB4, SLC2A1, SPRR1B, SPRR3, TNS4, VGLL1
Column: can-24-4707_table_s1_suppst1.xls-Basal_PDAC-ANXA8L2

Genes (22): AGR3, ANXA10, BTNL8, CDH17, CEACAM6, CLRN3, CTSE, CYP3A7, FAM3D, KRT20, LGALS4, LYZ, MYO1A, PLA2G10, REG4, SPINK4, ST6GALNAC1, TFF1, TFF2, TFF3, TSPAN8, VSIG2
Column: can-24-4707_table_s1_suppst1.xls-Classical_PDAC-AGR2

Genes (415): A1BG, A2M, ABI3BP, ACAN, ACHE, ACTA2, ADAM11, ADAM19, ADAMDEC1, ADAMTS1, ADAMTS10, ADAMTS15, ADAMTS2, ADAMTS20, ADAMTS3, ADAMTS4, ADAMTS5, ADAMTS8, ADAMTS9, ADAMTSL4, ADIPOQ, AEBP1, AGRN, AGT, AHSG, AMBP, AMELX, AMELY, AMTN, ANG, ANGPT1, ANGPT2, ANGPT4, ANGPTL1, ANGPTL2, ANGPTL3, ANGPTL4, ANGPTL5, ANGPTL6, ANGPTL7, ANXA1, ANXA11, ANXA2, ANXA4, ANXA5, ANXA6, ANXA7, ANXA8, APCS, APLP1, APOA1, APOA4, APOC3, APOE, APOH, ASPN, AZGP1, BCAM, BCAN, BGN, BMP7, C17orf58, C1QA, C1QB, C1QC, CALR, CASK, CBLN1, CBLN4, CCDC80, CCN1, CCN2, CCN3, CD151, CDH13, CDH2, CDON, CFP, CHADL, CILP, CLC, CLEC14A, CLEC3B, CLU, CMA1, COCH, COL10A1, COL11A1, COL11A2, COL12A1, COL13A1, COL14A1, COL15A1, COL16A1, COL17A1, COL18A1, COL19A1, COL1A1, COL1A2, COL20A1, COL21A1, COL23A1, COL24A1, COL25A1, COL26A1, COL27A1, COL28A1, COL2A1, COL3A1, COL4A1, COL4A2, COL4A3, COL4A4, COL4A5, COL4A6, COL5A1, COL5A2, COL5A3, COL6A1, COL6A2, COL6A3, COL6A5, COL6A6, COL7A1, COL8A1, COL8A2, COL9A1, COL9A2, COL9A3, COLQ, COMP, CPA3, CRELD1, CSPG4, CSTB, CTHRC1, CTSB, CTSC, CTSD, CTSF, CTSG, CTSH, CTSL, CTSS, CTSZ, CXCL12, DAG1, DCN, DEFA1, DEFA1B, DLG1, DPT, DST, ECM1, ECM2, EDIL3, EFEMP1, EFEMP2, EFNA5, EGFL6, EGFL7, EGFLAM, ELANE, ELN, EMILIN1, EMILIN2, EMILIN3, ENTPD2, ERBIN, EYS, F12, F13A1, F2, F3, F7, F9, FBLN1, FBLN2, FBLN5, FBN1, FBN2, FCN1, FCN2, FCN3, FGA, FGB, FGF10, FGFBP3, FGFR2, FGG, FGL1, FGL2, FIBCD1, FLG, FMOD, FN1, FRAS1, FREM1, FREM2, FREM3, GDF10, GDF15, GH1, GPC1, GPC2, GPC3, GPC4, GPC5, GPC6, GREM1, HAPLN1, HAPLN4, HDGF, HMCN1, HMCN2, HNRNPM, HPX, HRG, HRNR, HSP90AA1, HSP90B1, HSPG2, HTRA1, ICAM1, IFNA2, IGFBP7, IGFBPL1, IL7, IMPG1, IMPG2, INHBE, ITGB4, ITIH1, ITIH2, ITIH4, ITIH5, KAZALD1, KNG1, KRT1, L1CAM, LAD1, LAMA1, LAMA2, LAMA3, LAMA4, LAMA5, LAMB1, LAMB2, LAMB3, LAMC1, LAMC2, LEFTY2, LGALS1, LGALS3, LGALS3BP, LGALS4, LGALS9, LMAN1, LMAN1L, LOX, LOXL1, LOXL2, LOXL3, LOXL4, LRRC15, LTBP1, LTBP2, LTBP3, LTBP4, LUM, MATN1, MATN2, MATN3, MATN4, MDK, MFAP2, MFAP4, MFAP5, MFGE8, MGP, MMP2, MMP23B, MMP28, MMP8, MMP9, MMRN1, MMRN2, MST1, MUC17, MUC2, MXRA5, MXRA7, MYOC, NAV2, NCAM1, NDP, NID1, NID2, NPNT, NPPA, NTN4, OGN, ORM1, ORM2, P3H1, P3H2, PCOLCE, PCSK6, PDGFB, PF4, PKM, PLAT, PLG, PLOD3, PLSCR1, PODN, POSTN, PRELP, PRG2, PRG3, PRG4, PRSS1, PRTN3, PSAP, PTPRZ1, PXDN, PZP, RARRES2, RBP3, RELL2, RTBDN, S100A10, S100A4, S100A6, S100A7, S100A8, S100A9, SBSPON, SDC2, SDC3, SEMA3B, SEMA7A, SERPINA1, SERPINA3, SERPINA5, SERPINB1, SERPINB12, SERPINB6, SERPINB8, SERPINB9, SERPINC1, SERPINE1, SERPINE2, SERPINF1, SERPINF2, SERPING1, SERPINH1, SFRP1, SFRP2, SHH, SLPI, SMOC1, SMOC2, SNORC, SOD3, SOST, SPARC, SPARCL1, SPON1, SPP2, SRPX, SRPX2, SSC5D, SULF1, TGFB1, TGFB1I1, TGFB2, TGFB3, TGFBI, TGM2, TGM4, THBS1, THBS2, THBS3, THBS4, THSD4, TIMP1, TIMP2, TIMP3, TINAG, TINAGL1, TNC, TNN, TNR, TNXB, TPSAB1, TPSB2, USH2A, VCAN, VIT, VTN, VWA1, VWA2, VWC2, VWF, WNT2, WNT2B, WNT5A, WNT5B, WNT8A, ZG16, ZP1, ZP2, ZP3, ZP4
Column: can-24-4707_table_s1_suppst1.xls-Collagen-containing_ECM-GOCC_COLLAGEN_CONTAINING_EXTRACELLULAR_MATRIX_gsea-msigdb_org

Genes (6): AKR1B15, CYP19A1, HSD17B1, HSD17B11, HSD17B14, HSD17B2
Column: can-24-4707_table_s1_suppst1.xls-Estrogen_Biosynthesis-REACTOME_ESTROGEN_BIOSYNTHESIS

Genes (76): AEBP1, AGRN, ASPN, BGN, CCN2, COL10A1, COL12A1, COL14A1, COL15A1, COL18A1, COL1A1, COL1A2, COL3A1, COL4A1, COL4A2, COL5A2, COL6A1, COL6A2, COL6A5, COL6A6, COL7A1, COL8A1, DCN, DMBT1, DPT, ECM1, EFEMP1, EFEMP2, ELN, EMILIN1, EMILIN2, FBLN2, FBLN5, FBN1, FBN2, FGA, FGG, FN1, HMCN2, HSPG2, IGFBP3, IGFBP7, LAMA1, LAMA2, LAMA3, LAMA4, LAMA5, LAMB1, LAMB2, LAMB3, LAMC2, LTBP2, LTBP3, LTBP4, LUM, MFAP2, MFAP4, MFAP5, MMRN1, NID1, NPNT, OGN, PCOLCE, POSTN, PRELP, PRG2, PXDN, SRPX2, TGFBI, THBS1, THBS2, TINAGL1, TNC, VTN, VWA5A, VWF
Column: can-24-4707_table_s1_suppst1.xls-Core_matrisome_components-CORE_MATRISOME_COMPONENTS

Genes (119): ACAN, ASGR1, ASGR2, ATRN, BCAN, BSG, CD207, CD209, CD22, CD248, CD302, CD33, CD69, CD72, CD93, CHI3L1, CHI3L2, CLC, CLEC10A, CLEC11A, CLEC12A, CLEC12B, CLEC14A, CLEC16A, CLEC17A, CLEC18A, CLEC19A, CLEC1A, CLEC1B, CLEC2A, CLEC2B, CLEC2D, CLEC2L, CLEC3B, CLEC4A, CLEC4C, CLEC4D, CLEC4E, CLEC4F, CLEC4G, CLEC4M, CLEC5A, CLEC6A, CLEC7A, CLEC9A, CLECL1, COLEC10, COLEC11, COLEC12, DGCR2, FCER2, FCN1, FCN2, FCN3, FREM1, HMMR, ITLN1, KLRB1, KLRC1, KLRC2, KLRC3, KLRC4, KLRD1, KLRF1, KLRG1, KLRG2, KLRK1, LAYN, LGALS1, LGALS12, LGALS13, LGALS14, LGALS2, LGALS3, LGALS4, LGALS7, LGALS8, LGALS9, LGALS9C, LY75, MAG, MBL2, MRC1, MRC2, NCAM1, NCAN, OLR1, PECAM1, PILRA, PILRB, PLA2R1, REG1A, REG1B, REG3A, REG3G, REG4, SELE, SELL, SELP, SFTPA1, SFTPA2, SFTPB, SFTPC, SFTPD, SIGLEC1, SIGLEC10, SIGLEC11, SIGLEC12, SIGLEC14, SIGLEC15, SIGLEC16, SIGLEC5, SIGLEC6, SIGLEC7, SIGLEC8, SIGLEC9, SIGLECL1, THBD, VCAN
Column: can-24-4707_table_s5_suppst5.xlsx-CLECS_Tumor_vs_stroma-Unnamed_1

Genes (81): ACAN, ASGR1, ASGR2, ATRN, CD207, CD209, CD22, CD248, CD302, CD33, CD69, CD72, CD93, CHI3L1, CHI3L2, CLC, CLEC10A, CLEC11A, CLEC12A, CLEC12B, CLEC14A, CLEC18A, CLEC1A, CLEC1B, CLEC2B, CLEC2D, CLEC2L, CLEC3B, CLEC4A, CLEC4D, CLEC4E, CLEC4F, CLEC4G, CLEC4M, CLEC5A, CLEC6A, CLEC7A, CLEC9A, CLECL1, COLEC11, COLEC12, FCER2, FCN1, FCN2, FCN3, FREM1, KLRB1, KLRC1, KLRC2, KLRC3, KLRC4, KLRD1, KLRG1, KLRG2, KLRK1, LAYN, LGALS1, LGALS12, LGALS13, MAG, MBL2, MRC2, NCAM1, OLR1, PILRA, PLA2R1, SELE, SELL, SELP, SIGLEC1, SIGLEC10, SIGLEC11, SIGLEC12, SIGLEC14, SIGLEC5, SIGLEC6, SIGLEC7, SIGLEC8, SIGLEC9, THBD, VCAN
Column: can-24-4707_table_s5_suppst5.xlsx-Stromal_CLECS_CCLE_Fibroblast-Cancer_Cell_Line_Encyclopedia_21q4

Paper: PMC12862343
